Source: Rummagene, which extracts columns of genes from supplementary tables. Genes are given as human symbols even where the study used another organism, and not in the table's order.

Genes (312): LEPR, PPARA, HGF, NR1D2, AVPR1A, SEMA3B, C3AR1, NENF, VAV3, PLAAT4, CAT, SEMA3D, DES, BST2, IREB2, GDF10, TNFRSF9, IL27RA, NDRG1, OGFR, CD3E, PMP2, PENK, CCL3, CST4, IL17D, ANGPTL6, CNTFR, IL20RB, PTH1R, NFKBIE, NR2F1, CXCR3, CRIM1, TIE1, PSMD4, PDCD1, IL10, HDGF, SYTL1, TK2, HBEGF, VEGFD, CXCL11, NMB, CSK, CD19, RAC2, NFAT5, NOS1, DUOX2, PMCH, ANGPTL2, KDR, MASP2, GREM2, PLTP, PTPN11, IL12B, AMELX, CCL17, CD22, CCL24, RLN1, NOD1, MIF, TNFRSF13B, COLEC12, CCL19, DAXX, CCL8, TYMP, ANGPTL1, LEP, RFXANK, PDGFA, TLR1, CCL14, CCR7, IFNG, PSME2, TNFRSF13C, TLR4, SEMA6A, CD81, CALCB, CXCR2, ANGPTL4, CCL5, PDGFRB, CXCL9, HSPA8, ADM, BMP6, CCL25, IL21R, SCT, FGFR3, CLEC11A, PTPN6, PAK3, MASP1, LGMN, PTGER4, PSMB8, AKT3, LRP1, ACKR4, TEK, PYY, CCL22, OSTN, PRLH, ACO1, IRF1, TAPBPL, PGLYRP2, CD1E, PIK3R2, HRAS, TAPBP, IFNK, SRC, LTBP4, S1PR1, CXCR4, CCL16, FGF7, RABEP2, SEMA6D, CD247, UTS2, PROC, CD74, S100A6, SLIT2, FGF2, IL18, FGF16, FABP4, RAC3, CBL, CD209, PSMC4, TNFRSF14, IL6, TGFBR1, PDGFD, ADM2, RBP4, ADRB2, ESM1, TNFRSF21, PDGFRA, CHUK, IL9R, ANGPT1, NR3C1, CD79A, ADIPOQ, ELANE, TAP1, CALCRL, ACVR1C, FLT1, BIRC5, CETP, PI15, XCR1, ACKR3, PTGFR, IL21, EDNRB, CXCL12, IKBKE, NR5A2, MMP9, IL2RG, TFR2, SEMA3F, HCST, OXTR, NFATC3, PLXNA4, RORB, SFTPA1, IGF2, CSF3, FGF14, SOCS1, ISG15, UBR1, GHR, MMP12, ITGAL, CD14, DEFB132, TGFBR2, FGF12, CXCR6, GZMB, CD3D, AHNAK, VEGFC, FABP9, MPL, RXRG, SOS1, PPP4C, CNTF, AVPR2, MAP2K2, SSTR1, ANGPT4, ACVRL1, PPARG, IFNGR1, IL26, TNFRSF18, FLT4, CALR, NR2F6, CALCR, RFX5, NRP1, IL36R, GPR17, NR4A3, PAK6, CD48, HSP90AA1, MYDGF, PIK3CA, KL, CMA1, TINAGL1, PLXNB1, CCL2, NPR3, LCN12, CRHR2, MANF, MDK, IGF1, LTB, GNAI1, CD8A, PDIA3, SCTR, IL6R, UBXN1, IRF7, ESR2, XCL2, NR4A1, SEMA3A, ROBO3, CCN1, ZAP70, CD1A, DHX58, IFNAR1, LALBA, CD1B, PDGFRL, NEDD4, PSME1, SEM1, SEMA5A, ADCYAP1R1, CXCL13, RELB, IGF2R, BMP2, UTS2B, ULBP2, VIP, CCL11, TNFRSF10D, LTBP2, LHCGR, IL1R1, IL7R, DLL4, OGN, LTA, S100P, CXCL10, ANGPTL5, IL32, IGL, PRKCA, FGF6, ANGPTL7, PROK1, IL36A, IL24, THBS1, NCOR2, BCL3, ISG20, GLP2R, C8G, PAK4, IRF9, NPR1, CX3CR1, PGRMC2, TRHR, TGFB1, SERPIND1, PSMC3
Column: Table_3.XLSX-Sheet2-immunegene
Caption: Co-expression analysis showed 948 immune-related lncRNAs linked to immune responses in BC (**Supplementary Table 3**)  Click here for additional data file

Genes (398): PROK1, FABP2, LTA, CRIPTO3, FLT4, PLXND1, RLN1, IFNA13, DEFB103B, CXCR4, GDF10, PTGER4, GPR33, PDGFA, CXCR3, PTH1R, CX3CR1, RBP1, CD247, PAK4, ANGPT4, SYTL1, IKBKE, PI15, TNFRSF18, NEDD4, PTPN6, CNTF, ADIPOQ, REG3G, IREB2, HBEGF, NMBR, CD209, SOCS1, NR4A1, CD74, SEMA6D, MICB, EDN2, NR1D2, CXCR1, PSMD4, MDK, NLRX1, TGFBR1, NR4A3, CCL14, TLR4, ANGPTL5, SEM1, CMTM8, MMP12, SERPINA3, NOS1, FABP9, DEFB121, PDIA3, PTGER1, S100A6, PSME2, THRA, CCL25, IGF1, GHR, PLXNB1, ACKR2, TYK2, SSTR1, IL7R, SEMA3D, BMP2, DES, CCL17, TAFA2, RXRG, SEMA3B, HCST, INHBB, TAP1, DUOX2, MASP2, UTS2, PDGFRA, CMA1, GALP, IRF7, CD3E, SCTR, S1PR1, PMP2, NFKBIA, FGF6, RASGRP1, EDNRB, NFATC3, ISG20, BIRC5, LGMN, CD81, MMP9, PLXNB3, IL13, CXCR6, FCGR3B, IFNK, OXTR, NFKBIE, SEMA3F, CETP, CD19, LPA, IL18, PGLYRP2, C3AR1, GALR3, CD79A, DEFB131A, PDGFRB, CD22, IL36G, IFNGR1, CXCL13, AHNAK, CCL11, CD3D, PSMC4, IL21, BTC, DEFB119, PGRMC2, FGF8, TFR2, IL31, CMTM4, TNFRSF10D, ACKR3, PDGFRL, XCR1, ANGPTL6, PIK3R2, TLR1, PAK1, NR5A2, PLAAT4, CCL3, ISG15, TYMP, RAET1E, IL20RB, IL26, NOS2, DLL4, BMP6, CCL24, HGF, PPBP, PDCD1, SERPIND1, TNFRSF21, CCL1, OGFR, IL27RA, LHCGR, CXCL11, DCD, ACKR4, SEMA5A, PCSK2, S100P, PDGFD, FLT1, PAK6, DHX58, LEPR, VEGFC, PSMB8, LTB, CSF3, SRC, SCT, NR1D1, NR3C1, CXCL10, CST4, CALR, CD48, BST2, CCL19, LEP, IL12B, PRLH, CD14, IL19, CXCR2, XCL2, LCN12, GCGR, RAC3, CD1B, CLEC11A, TAPBPL, PLXNA4, LTBP4, TK2, ADM2, IL36R, IL6R, BLNK, FGF3, GZMB, IL10, IL21R, ANGPT1, TEK, NFAT5, HSPA8, IGF2R, PAK3, ANGPTL1, SFTPA1, ADM, UBXN1, HRAS, LALBA, CTF1, IL6, CCL2, CALCB, CCL5, GPR17, CD1A, TGFBR2, CRIM1, RAC2, ANGPTL2, MAP3K8, RFXAP, SPINK5, OSTN, RAET1G, NR2F1, CCL22, SFTPD, TNFRSF13C, ESRRG, NOD1, IL24, GNAI1, TGFB1, PTPN11, GREM2, GLP2R, SH3BP2, CCR7, NR2F6, GDF3, ACO1, CCN1, TRHR, FGF2, DEFB132, TAPBP, CD8A, RABEP2, HSPA2, HSP90AA1, CHUK, SOS1, ELANE, MPL, IL2RG, UBR1, SLIT2, CXCL9, IL9R, CGB8, FGF14, CNTFR, OGN, CAMP, TNFRSF13B, PSMC3, ULBP2, C8G, LACRT, CLEC4M, BCL3, NRP1, KDR, ACVRL1, LCN15, DEFB130A, MANF, TNFRSF14, BPIFA1, VIP, PIK3CA, IGF2, IGL, AVPR1A, PMCH, FLT3, RORB, PLTP, CALCRL, IFNA8, VAV3, LRP1, IRF1, KL, FABP4, LTBP2, MAP2K2, IL32, IL17RE, CCL16, ADCYAP1R1, TNFRSF9, APOH, CXCL12, NDRG1, FGF16, QRFP, NPR3, FGF12, SBDS, AKT3, SEMA6A, CD1E, ZAP70, SHC3, HDGF, NMB, PROC, CALCR, IFNAR1, ANGPTL4, CCL8, IFNG, NPR1, MIF, ESM1, MBL2, ESR2, RXFP2, GRK2, SEMA3A, ALB, TINAGL1, CSK, FGF7, PPARG, THBS1, MASP1, RBP4, AMELX, HTN3, PRKCA, DEFB106B, IL17D, TIE1, CAT, TNFSF11, HTR3C, PTGFR, UTS2B, VEGFD, NCOR2, CBL, CORT, IRF9, RFX5, ADRB2, PSME1, PPARA, NENF, AVPR2, CRHR2, ROBO3, FGFR3, COLEC12, IL1R1, ACVR1C, DAXX, RFXANK, SPAG11A, RELB, ITGAL, LMBR1L, ANGPTL7, PPP4C, PENK, MYDGF, HSPA6, CGB1, IL36A, PYY
Column: Table_1.XLSX-Sheet1-gene
Caption: were retrieved from the ImmPort database. Univariate Cox regression analysis showed that 516 IRGs (**Supplementary Table 1**)  Click here for additional data file

Paper: PMC7873981
